Paper: PMC6530867
Source: Rummagene, which extracts columns of genes from supplementary tables. Genes are given as human symbols even where the study used another organism, and not in the table's order.

Column: pcbi.1007052.s010.xlsx-Sheet1-Unnamed_2
Caption: GWAS significance based on the number of disease-associated PSDs in each gene (S6 and **S7**)  Priorized genes for schizophrenia (SCZ) by # of PSD (GWAS∩PSD set is highlighted).(XLSX)  Click here for additional data file
Genes (925): ABCB1, ABCB4, ABCB6, ABCC10, ABHD1, ABHD16A, ABHD2, ABHD5, ACADS, ACADVL, ACBD3, ACBD4, ACBD5, ACHE, ACOT13, ACP2, ACR, ACSF3, ACVR2A, ACVR2B, ADAD1, ADAM10, ADAM11, ADAM12, ADAM15, ADAM22, ADAM32, ADAMTS13, ADAMTS2, ADAMTS3, ADAMTS7, ADCY1, ADCY6, ADM2, ADRA1D, AGBL4, AGBL5, AGO1, AGO3, AGO4, AGRP, AICDA, AIFM2, AIMP2, AKAP5, ALAS1, ALDH16A1, ALDH18A1, ALDH5A1, ALDH7A1, ALOX5, ALPL, AMH, AMPH, ANKS1B, ANXA9, AOAH, AP1M1, AP1S1, AP4S1, APC, APRT, AQP10, AQP7, ARCN1, ARHGDIG, ARL17B, ARL2, ARL5B, ARMC2, ARMC7, ARNT2, ASCC1, ASGR1, ASIC1, ATP11A, ATP13A1, ATP13A2, ATP2B2, ATP6V0A1, ATP8B3, ATXN1, ATXN1L, ATXN3L, AVPR2, AXIN1, B3GALT2, B3GALT4, B3GNT3, BAG4, BAK1, BARX1, BCAT1, BCL2, BDKRB1, BDNF, BHLHE41, BIN1, BNIP3L, BNIPL, BOK, BPHL, BPIFB1, BRINP1, BRINP2, BTAF1, BTRC, C5, C9, CA12, CA6, CA7, CA8, CACNA1B, CACNA1D, CACNA1E, CACNA1G, CACNA1S, CACNB3, CACNB4, CACNG2, CALCOCO2, CALD1, CAMK2B, CAPRIN1, CARMIL2, CBL, CBR3, CBX1, CBX2, CBX6, CCS, CD276, CD40, CD46, CD82, CDC42, CDH13, CDH15, CDH9, CDK5R1, CDYL, CENPA, CERCAM, CERS5, CERS6, CES5A, CFL2, CGA, CGB5, CHRNA2, CHRNA4, CHRNA6, CHST4, CHUK, CIZ1, CKAP5, CLASP2, CLDN10, CLDN23, CLDN7, CLEC18A, CLIC2, CLIP1, COG8, COPZ2, COQ7, CP, CPA2, CPA4, CPAMD8, CPB1, CPD, CPNE2, CPNE4, CPNE7, CPS1, CPZ, CRISP2, CRYZ, CSE1L, CTBP1, CTDP1, CTNNA2, CTNNAL1, CTNND1, CTPS1, CTSB, CTSF, CTSK, CTSS, CUL4A, CWC22, CWF19L1, CWF19L2, CYP11B2, CYP26B1, CYP2U1, CYP4B1, DBF4, DBX2, DCBLD1, DCC, DCDC2, DDTL, DHRS11, DHRS4, DIP2A, DIP2B, DIP2C, DIRAS1, DISP3, DLG2, DLG4, DLST, DLX1, DLX2, DMD, DMTF1, DNAJA3, DNAJB14, DNAJC11, DNMT3A, DOLPP1, DPYSL3, DPYSL5, DRD5, DTNA, DTNB, DUS2, DUSP10, DUSP18, DUSP4, DVL2, E2F4, ECH1, ECI2, EDN2, EFNA3, EFNA4, EFNA5, EHD1, EIF2B4, EIF5, EIF5A2, ELAVL2, ELL3, ELOA2, ENDOG, ENPEP, ENPP6, EPN2, EPO, ERAL1, ERI1, EXOG, F8, FABP3, FBXL15, FBXL17, FBXL2, FBXL20, FBXL5, FBXO11, FBXO17, FCGRT, FGF21, FGF22, FLT3LG, FMO4, FMO5, FNTB, FOLR3, FRRS1L, FSCN2, FSHB, FZD10, GABBR2, GABRA2, GABRA5, GABRB1, GABRG2, GALNS, GANC, GATA2, GATA4, GCDH, GDA, GDPD3, GHR, GIP, GIT2, GJB7, GJD2, GLB1L2, GNA13, GNAI1, GNAL, GNAT1, GNG7, GNRHR, GOT2, GPC5, GPC6, GPD1, GPHA2, GPLD1, GPR155, GPR158, GPR6, GRAMD1C, GREM1, GRIA4, GRID2, GRIK2, GRIK4, GRIN2B, GRK4, GRM1, GRM7, GRM8, GSTM2, GSTM4, GSTO1, GSTO2, GSTT2, GUCY1B1, GUCY2C, GUCY2D, H2AB3, H2AC13, H2AC16, H2AC4, H2AC8, H2AZ1, H2BC9, H3C7, H4C16, H4C7, HADHA, HARS1, HCAR2, HCN4, HEATR4, HECA, HIF1A, HIP1R, HLA-DOB, HNF1A, HNF1B, HOXD13, HPSE2, HRH3, HSD11B2, HSDL2, HSPA1A, HSPA2, HSPE1, HTR3B, HTR5A, HYAL1, ICE1, IFNA5, IFNA6, IFNA8, IFNK, IGFBP2, IGFBP4, IL12B, IL1R1, IL2, IL20, IL31RA, INHBA, IPO13, IRF2, IRF3, IRF5, ITGA2, ITGA3, ITGA9, ITGAL, ITGB2, ITIH4, ITPR2, ITPR3, KCNB1, KCNC3, KCND3, KCNG1, KCNG2, KCNIP2, KCNIP4, KCNK10, KCNK12, KCNK2, KCNK9, KCNMA1, KCNMB4, KCNN3, KCNQ1, KCNQ2, KCNQ4, KCNS1, KCNT2, KCTD10, KCTD2, KCTD21, KIAA0319, KIAA0513, KIF1A, KLC1, KLC2, KPNA6, KRABD2, KYAT1, LARS2, LEP, LGALS13, LGALS4, LGALS9B, LGR4, LIMK2, LIN7B, LIN7C, LIPC, LIPF, LIPM, LLGL1, LMOD2, LPAR1, LPAR2, LPL, LRP5, LRRC31, LRRC73, LSM1, LSM14A, LSM3, LSS, LTC4S, LY6H, LYSMD1, MAN2A1, MAN2A2, MAP3K11, MAP3K12, MAPK1, MAPK3, MAPRE3, MARK2, MARK3, MARS2, MAST1, MATR3, MCHR1, MCM9, MCTP1, MDM4, ME1, ME3, MECR, MELK, METAP1D, METTL21A, METTL2B, METTL9, MICAL2, MME, MMEL1, MMP9, MOCOS, MORN1, MOSPD3, MPL, MRM2, MRPL33, MRPL37, MRPS30, MS4A1, MS4A6A, MSH6, MSR1, MSRB1, MTG2, MTUS1, MYCL, MYH9, MYRIP, MYT1, MZF1, NAA16, NAB2, NAE1, NAPRT, NCKAP1, NCOA2, NDUFAF5, NEDD9, NEURL1, NEUROD2, NFATC1, NFKB2, NFYC, NHLRC4, NIP7, NLGN4X, NLRC5, NME5, NMRAL1, NMUR2, NOD2, NOS1, NPC1L1, NPM3, NPSR1, NPY1R, NPY2R, NRAS, NRP1, NRP2, NSUN2, NSUN6, NUCLEOLIN, NUDT1, NUDT16L1, NUDT4, NUGGC, NUMB, NXN, OASL, ODAD2, OGA, OGFOD1, OPN4, OPRD1, P2RY1, PADI2, PAX5, PC, PCDH8, PCDH9, PCDHA1, PCDHA10, PCDHA11, PCDHA12, PCDHA13, PCDHA2, PCDHA3, PCDHA4, PCDHA5, PCDHA6, PCDHA7, PCDHA8, PCDHA9, PCDHAC1, PCDHAC2, PCID2, PCNT, PCSK1, PDCD11, PDE11A, PDE6A, PDIA2, PDIA3, PDIA5, PDIA6, PDXDC1, PFDN4, PFDN5, PHKB, PHYKPL, PIK3C2A, PITX3, PIWIL4, PKP4, PLB1, PLCB2, PLCG1, PLCH1, PLK2, PLOD3, PLPP5, PLPP6, PLXNA3, PLXNB2, PLXNB3, PMS2, POGZ, POLH, POMT2, POSTN, PPP1R21, PPP2R5B, PPP2R5E, PPT2, PRDM7, PRDX4, PRG2, PRMT5, PRMT7, PROCR, PROK2, PRPF40A, PRPSAP1, PRPSAP2, PRUNE1, PSIP1, PSMD11, PSMD4, PSMD6, PTAFR, PTGER2, PTGIS, PTPRA, PTPRE, PTPRG, PTPRN2, PTPRR, PUF60, PUS7, PYROXD2, RAB10, RAB11FIP2, RAB11FIP5, RAB13, RAB14, RAB1B, RAB25, RAB2A, RAB34, RAB39B, RAB3D, RAB43, RAB5A, RAB6B, RAB7A, RAB8B, RABGAP1L, RALGAPA1, RALGAPA2, RARS1, RASAL2, RASIP1, RBAK-RBAKDN, RBMS3, RBMXL2, RCAN1, RCAN3, RDH16, RELA, RELB, RELN, RENBP, REV3L, REXO1, REXO4, RHOC, RHOF, RIMS1, RIT1, RLBP1, RMND5A, RNLS, RNMT, RPL26, RPL26L1, RPL36AL, RPL37A, RPL7A, RPS13, RPS27, RPS27L, RRAD, RRAS, RTBDN, RTEL1, RXFP4, RYR1, RYR2, RYR3, SASH1, SASH3, SCARB2, SCML4, SCN11A, SCN1A, SCN5A, SCN7A, SCNN1G, SDF2L1, SDHB, SDR9C7, SEC14L2, SEC14L4, SEC14L6, SEC23B, SECISBP2L, SEPHS2, SERF2, SERPINC1, SERPINE1, SERPING1, SERPINI1, SF3A1, SF3A2, SFN, SHC4, SIAE, SIPA1, SIPA1L1, SIPA1L2, SIPA1L3, SIRPA, SIRPG, SLC25A12, SLC25A17, SLC25A24, SLC25A32, SLC25A36, SLC25A39, SLC27A3, SLC27A5, SLC6A11, SLC6A9, SLCO2A1, SLCO4A1, SLCO4C1, SLCO6A1, SLPI, SMARCA5, SMARCD1, SNCA, SNRPB, SNU13, SNX14, SOAT1, SOCS4, SORCS3, SOX11, SOX14, SOX7, SPDYA, SPG7, SPI1, SPPL2C, SPTBN1, SPTBN2, SPTLC1, SRF, ST14, ST3GAL3, ST3GAL4, ST3GAL5, ST8SIA1, ST8SIA2, ST8SIA6, STAMBP, STAR, STARD3, STARD7, STAT6, STMN3, STON2, SUCLG1, SUCLG2, SUGT1, SYN3, SYNE1, SYNGR1, SYT6, SYTL1, SYTL5, TAF12, TAGLN3, TAP2, TAPBP, TAS1R1, TAS2R39, TAS2R40, TAS2R41, TBC1D4, TBX2, TBX20, TBX6, TEAD1, TENM3, TENM4, TENT4A, TERF2, TFAP2B, TFAP2D, TFAP2E, TFDP1, TIMM10, TIMP2, TIMP3, TIMP4, TIPE2, TIPE3, TLCD3B, TLCD4, TLDC2, TMCO6, TMOD1, TMOD4, TMT1A, TNFRSF14, TNFRSF25, TNFRSF8, TNPO2, TNPO3, TNS1, TOGARAM2, TONSL, TP53BP1, TRAM1L1, TRAPPC2L, TRAPPC3, TRAPPC6A, TRHDE, TRIT1, TRMT9B, TRPC4, TRPV4, TSHB, TSPAN16, TSPAN2, TSPAN5, TWF2, TXNRD1, UBA5, UBA6, UBASH3B, UBE4A, UCN, UCP3, UNC119B, UNC13C, UQCRC2, UTS2B, VAV3, VEGFC, VIP, WFDC12, WIF1, WNT2B, WNT3, WNT4, WNT8A, WNT8B, WNT9B, XAB2, XPNPEP3, XPO1, XPO5, XRCC5, XRCC6, YKT6, YME1L1, YWHAB, YWHAE, YWHAH, ZER1, ZFAND6, ZFHX3, ZFHX4, ZFP28, ZKSCAN1, ZKSCAN7, ZMAT2, ZMAT4, ZMYM4, ZMYND10, ZNF101, ZNF112, ZNF12, ZNF136, ZNF19, ZNF197, ZNF202, ZNF211, ZNF215, ZNF223, ZNF227, ZNF23, ZNF233, ZNF318, ZNF343, ZNF354A, ZNF354C, ZNF385B, ZNF433, ZNF44, ZNF440, ZNF441, ZNF442, ZNF443, ZNF445, ZNF460, ZNF471, ZNF484, ZNF493, ZNF500, ZNF506, ZNF528, ZNF534, ZNF549, ZNF557, ZNF563, ZNF564, ZNF565, ZNF566, ZNF577, ZNF625, ZNF638, ZNF700, ZNF708, ZNF727, ZNF763, ZNF778, ZNF79, ZNF860, ZSCAN29, ZZZ3

Column: pcbi.1007052.s009.xlsx-Sheet1-Unnamed_2
Caption: with moderate GWAS significance based on the number of disease-associated PSDs in each gene (**S6**)  Priorized genes for coronary artery disease (CAD) by # of PSD (GWAS∩PSD set is highlighted).(XLSX)  Click here for additional data file
Genes (201): ABCC11, ABCC4, ACACB, ACOXL, ACSS3, ADAMTS18, ADCY4, ALKBH6, AMDHD1, ANXA8, AP1M2, APOD, AQP9, ARG1, ARG2, ARL17B, AS3MT, ATG4B, ATG4D, ATP2A2, ATP2A3, BPIFB1, BRIP1, CACNB2, CACNG5, CAPG, CASQ2, CAV3, CD9, CELF2, CFTR, CH25H, CHRNA1, CHST11, CHURC1-FNTB, CLIC1, CLOCK, CLRN2, CNNM2, COLGALT1, CPS1, CRIM1, CRISPLD2, CRLS1, CRMP1, CTH, CTSO, CYP11A1, CYP17A1, CYP26A1, CYP26C1, DIAPH1, DNALI1, DNASE1L2, DNM2, ECI1, ELAVL2, ELMO2, ELMOD3, ENTPD5, ENTREP2, EPB41L4B, EPB41L5, ERAP1, EZR, FBXL13, FXYD4, GABRG1, GADL1, GALNT10, GCN1, GIT2, GLRA3, GMPS, GNA14, GNAS, GNPDA1, GPATCH8, GRHL1, GRIN2D, GRIN3A, GRM7, HDAC3, HDAC9, HIBADH, HLA-A, HLA-B, HLA-C, HOXA9, HS6ST3, HSPA1A, HTR1D, ICA1, ICA1L, IFNG, IMP3, IPO8, ISG20, ISG20L2, ITFG2, ITGA2B, ITGA9, JUN, LANCL1, LIN7A, LIPA, LIPI, LPL, LTB4R, LYSMD3, MAPK10, MAT1A, MEF2B, MMP16, MON1A, MORC2, MRPL24, MTMR4, MTNR1A, MTTP, MYOF, NEURL1, NFATC4, NOD1, NRIP2, OC90, PCDHGC4, PCDHGC5, PDE8A, PGLYRP1, PKD2L1, PLXNC1, PRKAR2B, PRLR, PROKR1, PRR5L, PRUNE2, PSMD14, PTCHD3, PTGR2, PTPN6, PUS3, QDPR, RAB11A, RAB18, RAB23, RAB37, RASD1, RELL2, RHOU, RHPN2, RIOK1, RUNX2, SGCD, SIPA1L3, SLC18A1, SLC22A1, SLC22A2, SLC22A3, SLC25A39, SLC25A42, SLC2A13, SLC37A1, SLC7A2, SLCO1B1, SLCO2A1, SMAD2, SMAD4, SMARCA4, SNRPC, SPDYE2B, SVOP, SYNE4, TAX1BP1, TBR1, TCERG1, TFF1, TFF2, THUMPD2, TLL1, TMEM233, TMPRSS3, TRAM1L1, TRIM31, TRPV4, TSHB, TSPAN2, TSPAN8, TXNRD1, UBR5, UGT1A6, VHLL, VNN1, VNN2, VPS45, ZNF354C, ZNF485, ZNF566, ZNF782, ZNF85, ZSCAN29
